Paper: PMC10298681
Gene lists read by software from the paper's tables and supplementary files (Rummagene). Names were converted to human gene symbols, whatever the organism studied; row order is not kept.

Column: genes-14-01265.pdf-1-Gene
Genes (14): ABCC2, CPB2, CYP2C9, CYP2E1, DNAAF2, DPEP1, E2F7, LIPC, MCM10, NEK11, REN, SREBF2, ST3GAL4, TEP1

Column: genes-14-01265.pdf-2-Unnamed_1
Genes (9): ABCA1, ABCB4, ABO, CIDEC, COL1A2, CYP7B1, FAM13A, KDR, ROS1

Column: genes-14-01265.pdf-3-FAM13A
Genes (6): ABCA1, ABCB4, ABO, COL1A2, CYP7B1, ROS1

Column: genes-14-01265.pdf-4-Unnamed_2
Genes (8): CARMIL1, CYP39A1, FGD2, POLR1C, RGS7BP, SCGN, SLC29A1, SULT1C2

Column: genes-14-01265.pdf-5-Unnamed_2
Genes (18): ABCG1, ALDH3A1, CADM4, CER1, CLEC1A, CLEC4A, DNA2, DNM1L, EXOC6, MAPT, MMP26, MRC1, PZP, RNF170, SULT1C2, SUMF1, TDRD12, WWOX
